Paper: PMC6343035
Gene lists read by software from the paper's tables and supplementary files (Rummagene). Names were converted to human gene symbols, whatever the organism studied; row order is not kept.

Column: mBio.02268-18-st002.docx-0-Supplementary_Table_II_Primers_used_for_amplification_of_the_HIV_LTR_from_each_donor
Genes (8): C12orf57, C3, C4A, C6, C7, C9, CD2, CD5
